Gene lists read by software from the paper's tables and supplementary files (Rummagene). Names were converted to human gene symbols, whatever the organism studied; row order is not kept.

Genes (28): ATP13A2, PSEN2, ATXN8, GRN, FUS, NOTCH3, TARDBP, MAPT, TBP, ATXN2, PRNP, APP, CACNA1A, PDYN, POLG, LRRK2, C9orf72, CSF1R, PSEN1, CYP27A1, FMR1, SNCA, ABCD1, ATXN7, ATXN3, DCTN1, GBA1, FXN
Column: ijms-16-24629.nxml--Gene
Caption: accurate clinical diagnosis. A wide range of diseases can clinically mimic the MSA phenotype (**Table 1**)  Heredodegenerative disorders that can clinically mimic sporadic atypical parkinsonism syndromesC9orf72FXNATXN2ATXN3CACNA1AATXN7ATXN8TBPPDYNFMR1ABCD1SNCALRRK2GBADCTN1CYP27A1POLG1PSEN1PSEN2APPATP13A2GRNTARDBPFUSNOTCH3NPC1; NPC2MAPTPRNPCSF1R

Paper: PMC4632769
